Paper: PMC5315613
Source: Rummagene, which extracts columns of genes from supplementary tables. Genes are given as human symbols even where the study used another organism, and not in the table's order.

Column: v1.xml-Table_2-Unnamed_5
Genes (17): APC, ARHGAP35, ARID1A, ARID1B, ATRX, BRCA2, GAS6, IDH1, KMT2B, NCOR1, NOTCH1, PIK3CA, RNF213, SPEN, SPOP, TP53, ZC3H13
